Paper: PMC8898489
Source: Rummagene, which extracts columns of genes from supplementary tables. Genes are given as human symbols even where the study used another organism, and not in the table's order.

Column: 13023_2022_Article_2262.nxml--Gene_symbol
Caption: in “Methods” section, probands were prescreened for GJB2 variants, including the m.1555 A>G and m.**3**  Deafness gene variants and annotation information in this studyDFNB3DFNB12/USH1DDFNB57DFNB9DFNB18BNS1WS 2E/4C/PCWHBOR, BOSMCPH10DFNB16DFNA22
Genes (11): PTPN11 CDH23 OTOF EYA1 SOX10 MYO15A OTOG PDZD7 ZNF335 MYO6 STRC

Column: 13023_2022_Article_2262.nxml--Disease
Genes (8): MYO6 PTPN11 OTOF ZNF335 OTOG STRC MYO15A PDZD7
